Paper: PMC5681837
Source: Rummagene, which extracts columns of genes from supplementary tables. Genes are given as human symbols even where the study used another organism, and not in the table's order.

Column: 40364_2017_Article_112.nxml--Cytokine_1
Caption: Correlation of common protein targets. a List of the **4**  Correlation analysis of Discovery and SOMAScan assaysIL-4IL-5IL-6IL-7IL-8IL-9IL-10IL-13IL-16IL-17AIL-20IL-23IP-10I-309MCP-1MCP-2MCP-3
Genes (12): IL13, IL7, IL6, IL5, CCL8, CCL7, CCL1, IL9, IL4, IL10, IL17A, CCL2

Column: 40364_2017_Article_112.nxml--Cytokine_2
Caption: Correlation of common protein targets. a List of the **4**  Correlation analysis of Discovery and SOMAScan assaysIL-4IL-5IL-6IL-7IL-8IL-9IL-10IL-13IL-16IL-17AIL-20IL-23IP-10I-309MCP-1MCP-2MCP-3
Genes (5): VEGFA, CCL5, TSLP, CCL13, TPO
